Gene lists read by software from the paper's tables and supplementary files (Rummagene). Names were converted to human gene symbols, whatever the organism studied; row order is not kept.

Genes (67): ACKR3 ANK2 ARX CALB1 CALB2 CXCR4 DBH DDC DLG4 EMX2 EN1 EOMES FOXA2 FOXG1 FOXO1 FOXP2 GABRA2 GABRB1 GBX2 GFAP GPHN GRIA1 GRIA2 GRIA3 GRIA4 GRIN1 GRIN2A GRIN2B GSX2 HOXB9 HTR2C KCNC1 KCNC3 LBX1 LHX2 LHX6 LMX1A LMX1B MAP2 MBP NCAM1 NEUROD1 NEUROD4 NEUROG2 NKX2-1 NR4A2 OLIG1 OLIG2 OTX1 OTX2 PAX6 PITX3 POU3F2 RELN RORB SLC17A6 SLC17A7 SLC32A1 SLC6A3 SOX2 SOX5 SST SYN1 TBR1 TBX5 TH TPH1
Column: mp201422x1.doc-1-Gene
Caption: Click here for additional data file

Paper: PMC4182344
